Paper: PMC13547371
Gene lists read by software from the paper's tables and supplementary files (Rummagene). Names were converted to human gene symbols, whatever the organism studied; row order is not kept.

Column: 41467_2026_76257_MOESM4_ESM.xlsx-Supplementary_Figure_8_panel_A-Gene
Genes (20): ADAMTS15 AGER C1QL2 CA14 CRLF1 CST5 ELN GFAP IL18RAP KLRF1 LECT2 LTBP2 MEGF10 MFGE8 MOG PRL PRR4 PTPRR PTPRZ1 THBS2
